Paper: PMC5704981
Gene lists read by software from the paper's tables and supplementary files (Rummagene). Names were converted to human gene symbols, whatever the organism studied; row order is not kept.

Column: v1.xml-Table_1-Human
Genes (20): GJA10 GJC2 GJB7 GJA9 GJB5 GJB3 GJA4 GJB6 GJD2 GJA8 GJC3 GJB2 GJA5 GJA1 GJB1 GJD4 GJB4 GJD3 GJC1 GJA3

Column: v1.xml-Table_1-Mouse
Genes (18): GJA5 GJD2 GJB7 GJC1 GJB1 GJA4 GJB3 GJA3 GJB4 GJA8 GJD4 GJA9 GJD3 GJB2 GJB5 GJA10 GJA1 GJB6
